Paper: PMC7056929
Gene lists read by software from the paper's tables and supplementary files (Rummagene). Names were converted to human gene symbols, whatever the organism studied; row order is not kept.

Column: mmc10.docx-0-Gene
Caption: Supplementary Table S3
Genes (13): ZBTB46, CORO1C, HIPK3, CAPRIN1, FAM13B, CAMSAP1, ECPAS, MGA, SMO, ARHGAP12, PLEKHM3, FKBP8, CDK8
